Paper: PMC9995272
Gene lists read by software from the paper's tables and supplementary files (Rummagene). Names were converted to human gene symbols, whatever the organism studied; row order is not kept.

Column: 41586_2023_5780_MOESM4_ESM.xlsx-Table_S2_Antibodies-Target
Caption: As H**3**  Supplementary Table 1: primers and oligos used for gene editing, ChIP–qPCR and RT–qPCR analysis in this study. Supplementary Table 2: antibodies used in this study. Supplementary Table 3: MS identification of proteins associated with initiating RNAPII. Supplementary Table 4: APEX2 MS identification of RNAPII neighbourhood interactions
Genes (23): BPTF BRD4 CDK7 CDK9 CHD1 CHD4 DPY30 HEXIM1 INTS10 INTS11 INTS13 INTS14 INTS4 KDM5A KDM5B NELFA NELFE RBBP5 SPIN1 SSRP1 SUPT16H SUPT6H TAF3
